Gene lists read by software from the paper's tables and supplementary files (Rummagene). Names were converted to human gene symbols, whatever the organism studied; row order is not kept.

Genes (7): TLR5 TLR7 TLR3 TLR8 TLR4 TLR9 TLR10
Column: main.nxml--TLRs
Caption: regarding each subfamily of gene, function and activator is summarized in Figure 2 and **Table 3**  Gene, function and the activators of NLRsNLRANLRBNLRCNOD2NLRC3NLRC5NLRC4NLRX1NLRPNLRP10NLRPs 2–9, 11–14NLRP2NLRP3NLRP4NLRP5NLRP6NLRP7NLRP12NLRP14

Genes (15): NLRP5 NLRP10 NLRC4 NLRP14 NLRC3 NLRP6 CIITA NLRP2 NLRX1 NLRP3 NLRC5 NLRP7 NLRP4 NOD2 NLRP12
Column: main.nxml--Subfamily

Paper: PMC5676564
